Paper: PMC8168470
Source: Rummagene, which extracts columns of genes from supplementary tables. Genes are given as human symbols even where the study used another organism, and not in the table's order.

Column: Table_6.xlsx-Sheet1-Symbol
Caption: Click here for additional data file
Genes (160): AATF ACE2 ACOD1 ACP5 AGT AGTR1 AKR1C3 ALOX12 APOA4 ARF4 ATG5 ATP5IF1 ATP7A BCL2 BCO2 BCR BECN1 BIRC2 BMP7 BNIP3 BRCA1 BST1 CCN1 CCN2 CCS CD177 CD36 CDKN1A COQ7 CPS1 CRP CRYAB CYB5R4 CYBA CYBB CYP1B1 DDIT4 DHFR DRD5 DUOX1 DUOX2 DUOXA1 DUOXA2 EDN1 EGFR EIF6 EPHX2 F2 F2RL1 FANCC FBLN5 FOXM1 FOXO1 FPR2 G6PD GADD45A GCH1 GLS2 GNAI2 GNAI3 GRB2 GSTP1 HDAC6 HIF1A HK2 IFI6 IL19 IMMP2L ITGAM ITGB2 LEP LRRK2 MAPK14 MAPT MMP3 MPO MPV17 MT-ND2 MT3 NCF1 NCF2 NCF4 NDUFA13 NDUFAF2 NDUFS1 NDUFS3 NDUFS4 NFE2L2 NNT NOS2 NOS3 NOX1 NOX3 NOX4 NOX5 NOXA1 NOXO1 NQO1 NQO2 NRROS P2RX7 PARK7 PARL PAX2 PDGFB PDGFRB PDK3 PDK4 PID1 PINK1 PLA2R1 PLIN5 PMAIP1 PON3 PRCP PRDX1 PRDX2 PREX1 PRG3 PRKCD PRKN RAC1 RAC2 RFK RGN RIPK1 RIPK3 RNF41 ROMO1 SELENOS SESN1 SESN2 SFTPD SH3PXD2A SH3PXD2B SIRT2 SIRT3 SIRT5 SOD1 SOD2 SOD3 STK17A SYK SZT2 TFAP2A TGFB1 TGFBR2 THBS1 TIGAR TLR2 TLR6 TNF TP53 TSPO TUSC2 TYROBP VAV1 VDAC1 XDH ZC3H12A

Column: Table_5.xlsx-casp-1_GSDMD_Up-GSE37532-LN
Caption: Click here for additional data file
Genes (8): CD44 EEA1 GSTO1 LAMC1 NUCB2 RCN1 SDC4 TLR7

Column: Table_5.xlsx-casp-1_GSDMD_Up-E-MTAB-7961-spleen
Caption: Click here for additional data file
Genes (15): ADAM8 ALDOC ANXA2 AREG BID EEA1 FKBP2 GSTO1 LAMC1 LMNA NUCB2 PYGL RCN1 SDC4 TLR7

Column: Table_5.xlsx-casp-1_GSDMD_Up-GSE20366-interstin
Caption: Click here for additional data file
Genes (11): ADAM8 ALDOC AREG BID DGKH EEA1 GSTO1 LAMC1 MMP9 NUCB2 SDC4

Column: Table_5.xlsx-casp-1_GSDMD_Up-GSE64909-BAT
Caption: Click here for additional data file
Genes (7): AOC3 AREG CAVIN1 CLIC4 LAMC1 LMNA SDC4

Column: Table_5.xlsx-casp-1_GSDMD_Up-GSE37532-VAT
Caption: Click here for additional data file
Genes (17): ADAM8 ANXA1 AREG BAG3 CD44 CLIC4 GGH GSTO1 HMGB3 IDI1 JAG1 LAMC1 LMNA MMP14 MMP9 NUCB2 SDC4

Column: Table_5.xlsx-casp-1_GSDMD_Up-E-MTAB-7961-kindey
Caption: Click here for additional data file
Genes (20): ACTN4 ANXA1 ANXA2 ANXA3 AREG CALD1 CLIC4 CSRP1 DAG1 EFNB1 FAS FSTL1 LAMC1 LIX1L LMNA MMP14 PLOD3 SDC4 TPM4 UCHL1

Column: Table_5.xlsx-casp-1_GSDMD_Up-GSE50096-spleen2w
Caption: Click here for additional data file
Genes (6): AREG EEA1 GSTO1 LAMC1 SDC4 TLR7

Column: Table_5.xlsx-casp-1_GSDMD_Up-GSE50096-spleen4d
Caption: Click here for additional data file
Genes (7): ANXA2 AREG EEA1 GSTO1 LAMC1 SDC4 TLR7

Column: Table_5.xlsx-casp-1_GSDMD_Up-E-MTAB-7961-f
Caption: Click here for additional data file
Genes (13): ADK ALDOC AREG DGKH FAM3C FAS GSTO1 LAMC1 LDHB LSR NUCB2 PLOD3 SDC4

Column: Table_5.xlsx-casp-1_GSDMD_Up-E-MTAB-7961-r
Caption: Click here for additional data file
Genes (25): ALDOC ANXA3 AREG CALD1 CCS CLIC4 CNN3 CSRP1 DAG1 DGKH EFNB1 FAS GSTO1 LAMC1 LIX1L NUCB2 P4HA2 PLOD3 SCRN1 SDC1 SDC4 STMN2 TRIP6 UCHL1 UPP1

Column: Table_5.xlsx-casp-1_GSDMD_Up-GSE50096-muscle2w
Caption: Click here for additional data file
Genes (10): ADAM8 ALDOC AREG GSTO1 LAMC1 LMNA MMP14 MMP9 NUCB2 SDC4

Column: Table_5.xlsx-casp-1_GSDMD_Up-GSE50096-muscle4d
Caption: Click here for additional data file
Genes (10): ADAM8 ALDOC AREG GSTO1 LAMC1 MMP14 MMP9 NUCB2 SDC4 TLR7

Column: Table_5.xlsx-casp-1_GSDMD_Up-GSE116347-spleenB16
Caption: Click here for additional data file
Genes (19): ADAM8 ALDOC ANXA2 AREG BID COX17 DGKH EEA1 GGH GRTP1 GSTO1 LAMC1 LMNA LSR MMP9 NUCB2 RCN1 SDC4 TLR7

Column: Table_5.xlsx-casp-1_GSDMD_Up-GSE116347-spleenMC38
Caption: Click here for additional data file
Genes (18): ADAM8 ALDOC ANXA2 AREG CCS EEA1 ELOB FAS GGH GSTO1 HSPB1 LAMC1 LDHB LMNA LSR NUCB2 RCN1 SDC4

Column: Table_5.xlsx-casp-1_GSDMD_Up-GSE116347-spleenCT26
Caption: Click here for additional data file
Genes (14): ADAM8 ANXA2 AREG CD44 DGKH EEA1 GRTP1 GSTO1 LAMC1 LMNA MMP9 NUCB2 RCN1 SDC4

Column: Table_5.xlsx-casp-1_GSDMD_Up-GSE120280-spleenTC-1
Caption: Click here for additional data file
Genes (20): ADAM8 ALDOC ANXA2 AREG CAVIN1 EEA1 GRTP1 GSTO1 HSPB1 JAG1 LAMB3 LAMC1 LAMC2 LIX1L LSR MMP14 NECTIN1 NUCB2 SDC4 TLR7

Column: Table_5.xlsx-casp-1_GSDMD_Up-GSE120280-TC1
Caption: Click here for additional data file
Genes (18): ADAM8 ALDOC ANXA2 AREG BID DGKH EEA1 GGH LAMB3 LAMC1 LAMC2 LSR MCM6 MMP9 NUCB2 SDC4 TLR7 UAP1

Column: Table_5.xlsx-casp-1_GSDMD_Up-GSE89225-breastC
Caption: Click here for additional data file
Genes (9): ADK CDCA2 COX17 DGKH KLK10 PARK7 SDC4 SMC4 STMN1

Column: Table_5.xlsx-casp-1_GSDMD_Up-GSE116347B16
Caption: Click here for additional data file
Genes (41): ADAM8 ALDOA ALDOC ANXA2 AREG BCR BID CD44 CDCA2 CENPK CLIC4 CSRP1 EEA1 GGH GSTO1 GSTT2 HMGB2 HMGB3 IDI1 LAMC1 LAMC2 LDHA LDLR LMNA LSR MCM6 MMP14 MMP9 NUCB1 NUCB2 NUDT5 PDIA6 PGAM1 PGK1 RAN SDC4 STMN1 TPM4 UAP1 UPP1 WFS1

Column: Table_5.xlsx-casp-1_GSDMD_Up-GSE116347MC38
Caption: Click here for additional data file
Genes (26): ADAM8 ALDOC ANXA3 AREG BCR BID EEA1 FUBP3 GSTO1 IDI1 LAMC1 LAMC2 LDLR LMNA LSR MCM6 MET MMP14 MMP9 NUCB2 PDIA4 PLOD3 SDC4 STX7 UAP1 UPP1

Column: Table_5.xlsx-casp-1_GSDMD_Up-GSE116347CT26
Caption: Click here for additional data file
Genes (9): ALDOC ALMS1 AREG BCR CCS GSTT2 LAMC1 LAMC2 UAP1

Column: Table_5.xlsx-casp-1_GSDMD_down-GSE20366-interstin
Caption: Click here for additional data file
Genes (5): CNN3 LPP PRDX6 PYGL SDC1

Column: Table_5.xlsx-casp-1_GSDMD_down-E-MTAB-7961-r
Caption: Click here for additional data file
Genes (6): ACTN2 CDCA2 CNTN1 DSC3 PRDX6 SLPI

Column: Table_5.xlsx-casp-1_GSDMD_down-GSE120280-spleenTC-1
Caption: Click here for additional data file
Genes (9): ANXA3 CNN3 CNTN1 FRMD7 FST GPC1 LDLR SLPI UPP1

Column: Table_5.xlsx-casp-1_GSDMD_down-GSE139372-melanoma
Caption: Click here for additional data file
Genes (8): ANXA1 AREG BAG3 CALD1 CRKL INHBA JAG1 SCRN1

Column: Table_5.xlsx-casp-1_GSDMD_down-GSE120280-TC1
Caption: Click here for additional data file
Genes (6): ACTN2 APEX1 CNN3 FRMD7 PRDX6 SLPI

Column: Table_5.xlsx-casp-1_GSDMD_down-GSE89225-breastC
Caption: Click here for additional data file
Genes (6): CALR CD44 DSC3 NUCB2 SLPI TMC5

Column: Table_5.xlsx-casp-1_GSDMD_down-GSE116347B16
Caption: Click here for additional data file
Genes (9): CNN3 DAG1 FRMD7 PPIF PRDX6 SLPI SMYD3 STMN2 ZC3H6

Column: Table_5.xlsx-casp-1_GSDMD_down-GSE116347MC38
Caption: Click here for additional data file
Genes (11): ACTN2 ADK ANXA1 APEX1 CNN3 EFHD2 GRTP1 INHBA OSTF1 SDC1 SLPI

Column: Table_5.xlsx-casp-1_GSDMD_down-GSE116347CT26
Caption: Click here for additional data file
Genes (16): ADAM8 ANXA1 ANXA3 ANXA5 BLVRB CALD1 EFHD2 GNS HEBP1 LPP MMP14 OSTF1 PLOD3 PYGL STX7 TLR7

Column: Table_5.xlsx-Casp-4_GSDMD_up-GSE37532-LN
Caption: Click here for additional data file
Genes (12): ANXA4 CAPG CASP1 CD44 CSF1 ECM1 EEA1 FGL2 GALM GSTO1 LPXN NRP1

Column: Table_5.xlsx-Casp-4_GSDMD_up-E-MTAB-7961-spleen
Caption: Click here for additional data file
Genes (35): ALDOC ANXA2 ANXA4 BCAT1 BID CAPG CASP1 CASP3 CENPE CNPY2 CSF1 ECM1 EEA1 FABP5 FGL2 FKBP2 GALM GRN GSTO1 ICAM1 LMNA LPXN LXN LYN MAP2 NCF4 NENF NLRC4 NRP1 PLEK PTMS PYGL SRC SYK TPMT

Column: Table_5.xlsx-Casp-4_GSDMD_up-GSE20366-interstin
Caption: Click here for additional data file
Genes (15): ALDOC ANXA4 BCAT1 BID CAPG ECM1 EEA1 FGL2 GSTO1 IL18 LAMP2 MMP9 NAMPT NRP1 SRC

Column: Table_5.xlsx-Casp-4_GSDMD_up-GSE64909-BAT
Caption: Click here for additional data file
Genes (8): ALDH2 CAPG CLIC4 FGL2 LMNA RAB2A RBBP7 TGM2

Column: Table_5.xlsx-Casp-4_GSDMD_up-GSE37532-VAT
Caption: Click here for additional data file
Genes (22): ANXA1 ANXA4 CAPG CD44 CLIC4 CSF1 ERO1A FABP5 FGL2 FKBP5 GGH GRN GSTM1 GSTO1 IDI1 IL18 LMNA LXN LYN MMP9 PLEC RHOC

Column: Table_5.xlsx-Casp-4_GSDMD_up-E-MTAB-7961-kindey
Caption: Click here for additional data file
Genes (41): ACTN4 ANXA1 ANXA2 ARRB1 ASAH1 BLMH CAPG CLIC4 CSF1 CSRP1 DAG1 DDAH2 ECM1 FABP4 FAS FSCN1 GSTM1 LMNA LRP1 LYN MAP1B MMP2 MRC1 MYLK NCF2 NENF NRP1 NRP2 OPTN PLOD3 PLTP PPM1F PSD3 RAB6B RHOC ROBO1 TIE1 TIMP2 TPM4 UCHL1 VAT1

Column: Table_5.xlsx-Casp-4_GSDMD_up-GSE50096-spleen2w
Caption: Click here for additional data file
Genes (10): ANXA4 CAPG CSF1 ECM1 EEA1 FGL2 GALM GSTO1 LYN NRP1

Column: Table_5.xlsx-Casp-4_GSDMD_up-GSE50096-spleen4d; Table_5.xlsx-Casp-4_GSDMS_down-GSE50096-spleen4d
Caption: Click here for additional data file
Genes (13): ANXA2 CAPG CASP3 CSF1 ECM1 EEA1 FGL2 GALM GSTO1 LPXN LYN NCF4 NRP1

Column: Table_5.xlsx-Casp-4_GSDMD_up-E-MTAB-7961-f
Caption: Click here for additional data file
Genes (36): ADK ALDOC ANXA4 ARRB1 CAPG COMT ECM1 FABP5 FAS FGL2 FHL1 FLNB FSCN1 GALK1 GPNMB GSTM2 GSTO1 ICAM1 IL18 KYNU LDHB LYN MAP1B MAP2 NAMPT NCF2 NDRG2 NRP1 OPTN PLOD3 RAB6B RENBP RHOC RO60 SRC TIMP2

Column: Table_5.xlsx-Casp-4_GSDMD_up-GSE50096-muscle2w
Caption: Click here for additional data file
Genes (11): ALDOC ANXA4 CAPG ECM1 FGL2 GALM GSTO1 LMNA LYN MMP9 TIMP2

Column: Table_5.xlsx-Casp-4_GSDMD_up-GSE50096-muscle4d
Caption: Click here for additional data file
Genes (10): ALDOC BCAT1 CAPG ECM1 FABP5 FGL2 GSTO1 LYN MMP9 TIMP2

Column: Table_5.xlsx-Casp-4_GSDMD_up-GSE116347-spleenB16
Caption: Click here for additional data file
Genes (34): ALDOC ANXA2 ANXA4 BCAT1 BID CAPG CASP1 CASP3 CENPE CNPY2 COMT CSF1 DNPH1 ECM1 EEA1 FGL2 GALM GGH GSTO1 ICAM1 IL18 LMNA LPXN LXN LYN MMP9 NAGA NCF4 NRP1 PLEK RHOC SCLY SRC TGM2

Column: Table_5.xlsx-Casp-4_GSDMD_up-GSE116347-spleenMC38
Caption: Click here for additional data file
Genes (41): ALDOC ANXA2 ANXA4 CAPG CASP1 CASP3 CNPY2 COMT CSF1 DNPH1 ECM1 EEA1 ELOB ETFB FABP5 FAS FGL2 GALM GBP2 GGH GRN GSTO1 HSPB1 ICAM1 IL18 LDHB LMNA LPXN LXN LYN NAGA NCF4 NENF NRP1 OPTN PPIL1 PTMS RENBP RHOC SRC TGM2

Column: Table_5.xlsx-Casp-4_GSDMD_up-GSE116347-spleenCT26
Caption: Click here for additional data file
Genes (28): ANXA2 ANXA4 CAPG CASP1 CASP3 CD44 CENPE CSF1 ECM1 EEA1 FGL2 GALM GSTO1 ICAM1 LMNA LMNB1 LPXN LRP1 LXN MMP9 NCF4 NRP1 NRP2 PLEK PSD3 RO60 SCLY SRC

Column: Table_5.xlsx-Casp-4_GSDMD_up-GSE120280-spleenTC-1
Caption: Click here for additional data file
Genes (38): ALDOC ANXA2 ANXA4 BCAT1 CAPG CASP1 CASP3 CENPE COMT CSF1 CSF1R DNPH1 ECM1 EEA1 FABP5 FGL2 GALM GRN GSTO1 HSPB1 ICAM1 IL18 KYNU LRP1 LXN LYN MAP2 NCF2 NCF4 NLRC4 NRP1 OPTN PLEK PTMS RENBP RHOC SRC TGM2

Column: Table_5.xlsx-Casp-4_GSDMD_up-GSE139372-melanoma
Caption: Click here for additional data file
Genes (8): ADPRH DNPH1 EIF3J FLNB GPC4 LDLR MAP2 TPP1

Column: Table_5.xlsx-Casp-4_GSDMD_up-GSE120280-TC1
Caption: Click here for additional data file
Genes (33): ADPRH ALDOC ANXA2 ANXA4 BID BLMH CAPG CASP3 COMT CSF1 EEA1 FABP5 FGL2 GALM GGH GRN ICAM1 LAMP2 LMNB1 LXN LYN MAP2 MMP9 NCF2 NCF4 NRP1 OPTN PLEK PPIL1 RENBP RHOC SNX2 SRC

Column: Table_5.xlsx-Casp-4_GSDMD_up-GSE89225-breastC
Caption: Click here for additional data file
Genes (16): ADK ADPRH CENPE CSF1 FEN1 FHL3 GBP2 KNG1 MRC1 NAMPT NCF4 PARK7 RHOC SNX3 STMN1 TPMT

Column: Table_5.xlsx-Casp-4_GSDMD_up-GSE116347B16
Caption: Click here for additional data file
Genes (72): AACS ADPRH ALDOA ALDOC ANXA2 ANXA4 ATG7 BCAT1 BID BLMH CAPG CASP3 CD44 CENPE CLIC4 COMT CSRP1 DNPH1 DUT EEA1 ERO1A ETFB FABP5 FEN1 FGL2 FLNB GALE GALK1 GALM GGH GRHPR GRN GSTM4 GSTO1 HCLS1 HMGB2 ICAM1 IDI1 LDHA LDLR LMNA LMNB1 LRP1 LXN LYN MMP9 NAMPT NCF2 NCF4 NUCB1 NUDT5 NUP37 OPTN PDIA6 PGAM1 PGK1 PGM2 PLEK PPIL1 PTGR1 PTMS RAN RBBP7 RHOC SNX2 SRC STMN1 TBCB THOP1 TKT TPM4 UPP1

Column: Table_5.xlsx-Casp-4_GSDMD_up-GSE116347MC38
Caption: Click here for additional data file
Genes (38): AACS ALDOC ANXA4 ASAH1 BID CAPG CASP3 CD14 ECM1 EEA1 ERO1A FABP5 FGL2 FLNB GALK1 GRN GSTO1 HCLS1 ICAM1 IDI1 LDLR LMNA LYN MMP9 NAMPT NCF2 P4HA1 PDIA4 PGM2 PLOD3 RENBP RHOC SNX2 SRC STAT1 STX7 TIMP2 UPP1

Column: Table_5.xlsx-Casp-4_GSDMD_up-GSE116347CT26
Caption: Click here for additional data file
Genes (10): ALDOC CASP3 CCL22 FLNB ICAM1 NDRG2 OPTN PTMS SRC STAT1

Column: Table_5.xlsx-Casp-4_GSDMS_down-E-MTAB-7961-spleen
Caption: Click here for additional data file
Genes (9): ACTN1 ANXA1 APOBR ARSB BASP1 GMFG LAIR1 MSRA QPCT

Column: Table_5.xlsx-Casp-4_GSDMS_down-GSE20366-interstin
Caption: Click here for additional data file
Genes (11): ACTN1 BLM CASP1 EVL GOLM1 LAIR1 PMM2 PRDX6 PYGL RBMX SCRN3

Column: Table_5.xlsx-Casp-4_GSDMS_down-GSE37532-VAT
Caption: Click here for additional data file
Genes (5): ACTN1 ADK EVL LAIR1 TIMP2

Column: Table_5.xlsx-Casp-4_GSDMS_down-E-MTAB-7961-kindey
Caption: Click here for additional data file
Genes (5): APOBR CASP1 CROCC EVL MSRA

Column: Table_5.xlsx-Casp-4_GSDMS_down-E-MTAB-7961-f
Caption: Click here for additional data file
Genes (8): ACTN1 EVL GOLM1 LAIR1 MX1 NQO2 PYGL QPCT

Column: Table_5.xlsx-Casp-4_GSDMS_down-GSE50096-muscle2w
Caption: Click here for additional data file
Genes (5): ACTN1 CASP1 EVL MX1 NQO2

Column: Table_5.xlsx-Casp-4_GSDMS_down-GSE50096-muscle4d
Caption: Click here for additional data file
Genes (8): ACTN1 ANXA1 CASP1 EVL GOLM1 MX1 NQO2 OSTF1

Column: Table_5.xlsx-Casp-4_GSDMS_down-GSE120280-spleenTC-1
Caption: Click here for additional data file
Genes (11): ACTN1 BASP1 CD109 GGACT HMGN1 LAIR1 LDLR NDRG3 PSD3 QPCT UPP1

Column: Table_5.xlsx-Casp-4_GSDMS_down-GSE139372-melanoma
Caption: Click here for additional data file
Genes (19): ACE ALDH2 ANXA1 BCAT1 CAPG CRKL ECM1 FKBP5 INHBA LRP1 LYN MMP19 MMP2 MSRA PTGDS PTGR1 QPCT ROBO1 SCRN1

Column: Table_5.xlsx-Casp-4_GSDMS_down-GSE120280-TC1
Caption: Click here for additional data file
Genes (13): ACTN1 ALDH2 APEX1 EVL HMGN1 LAIR1 MTAP NDRG3 PRDX6 PSD3 PVR QPCT SGTB

Column: Table_5.xlsx-Casp-4_GSDMS_down-GSE89225-breastC
Caption: Click here for additional data file
Genes (18): APOBR CALR CAPG CBR3 CD44 CREG1 DSC1 FHL1 FKBP5 GSTM3 HBB LAIR1 LRP1 MYLK NDRG2 QPCT SPON2 TBCD

Column: Table_5.xlsx-Casp-4_GSDMS_down-GSE116347B16
Caption: Click here for additional data file
Genes (23): ABCD2 ACTN1 ALDH2 APOE C1QB C1QC CD109 CRLF3 DAG1 EVL HMGN1 LAIR1 MX1 NDRG3 NQO2 NRP2 PPIF PRDX6 PSD3 QPCT STMN2 SYK SYNC

Column: Table_5.xlsx-Casp-4_GSDMS_down-GSE116347MC38
Caption: Click here for additional data file
Genes (21): ACTN1 ADK ANXA1 APEX1 CASP1 EFHD2 EVL GGCT GOLM1 HMGN1 INHBA LAIR1 NDRG3 NQO2 OSTF1 PLTP PRPS1 PVR QPCT RACK1 SUMF2

Column: Table_5.xlsx-Casp-4_GSDMS_down-GSE116347CT26
Caption: Click here for additional data file
Genes (52): AIF1 ANXA1 ANXA5 AP1B1 APOE ASAH1 BDH2 BLVRB BTK C1QB C1QC CASP1 CD109 CD14 CSF1R DAB2 DDAH2 EFHD2 EVL FAHD1 FHL3 GGCT GNS GOLM1 GRN HEXA HMGN1 LAIR1 LAMP1 LRP1 LYN MMP12 MRC1 NQO2 NRP1 NRP2 OSTF1 PDXK PILRA PLOD1 PLOD3 PSD3 PTGR1 PYGL QPCT RENBP SCRN3 SNX6 STX7 SYK TGM2 TPMT
